Paper: PMC6329626
Source: Rummagene, which extracts columns of genes from supplementary tables. Genes are given as human symbols even where the study used another organism, and not in the table's order.

Column: BPH-176-466.nxml--CYP
Caption: oxidative flucloxacillin metabolism which was observed in incubations of flucloxacillin with HLM fractions from **1**  Statistical analysis of the correlation between activities of flucloxacillin (FLX) hydroxylation and isoenzyme specific reactions catalysed by HLM from 16 different donorsP‐valueCYP1A2CYP2A6CYP2B6CYP2C8CYP2C9CYP2C19CYP2D6CYP2E1CYP3A4
Genes (9): CYP1A2, CYP2A6, CYP2B6, CYP2C19, CYP2C8, CYP2C9, CYP2D6, CYP2E1, CYP3A4
